Paper: PMC10291819 (part 1 of 3)
Gene lists read by software from the paper's tables and supplementary files (Rummagene). Names were converted to human gene symbols, whatever the organism studied; row order is not kept.

Column: 13287_2023_3380_MOESM9_ESM.pdf-0-Gene_name
Caption: AT- versus BM-, AT- versus UC- and UC- versus BM-hMSCs revealed 2318 (7%), 2886 (**9**)  Additional file 9: Table S4. List of Differentially expressed genes between AT-hMSCs and BM-hMSCs. Log2 FoldChange > 1 or < − 1, p-value < 0.05
Genes (32): FOXF1, ADGRF5, ANO4, F3, MMP1, TUNAR, COL15A1, HOXB9, MMP3, CNTN5, CECR2, GSTM1, IL33, HIF3A, PAX3, WNT2, TRIM58, IL1A, NOMO3, CACNG7, ARK2C, TBX5, IL1B, EPB41L3, CXCL5, VAT1L, DAB1, CADPS, PI16, ZFP42, CXCL6, HAND2

Column: 13287_2023_3380_MOESM9_ESM.pdf-1-FAM162B
Genes (33): XPNPEP2, CACNG8, CLEC14A, FAIM2, SV2B, CARD11, DCLK3, TNXB, SSTR1, STXBP5L, PCSK9, GDF10, GABRA5, GALNT13, SLC2A14, MYH13, CCL11, DAW1, DPT, ELMOD1, LAMP3, KLHDC7B, CACNA1H, MYH2, LCE2A, TRIL, TCIM, SLC13A5, BCHE, DMRT2, PTGS1, SGCG, WNK4

Column: 13287_2023_3380_MOESM9_ESM.pdf-2-IL1RN
Genes (30): FOXS1, TOX2, MAP3K21, CDH4, TNFRSF9, SUPT20HL1, ADAMTS16, FAM167A, FBLN2, DNER, TRPA1, PRKG2, CCDC85A, TMEM74, HOXD11, ADGRD1, SEMA3D, C3orf80, PTPRB, SIK1, TM6SF1, TLX2, ADGRG6, INHBE, PTPRN, SHC3, IL32, CXCL3, IL13RA2, CXCL8

Column: 13287_2023_3380_MOESM9_ESM.pdf-3-CXCL2
Genes (28): SERINC2, ST6GAL2, MSC, COL6A6, ASPN, ZNF467, MMP23B, AADAC, PLA2G3, FYB1, PLEK2, HOXB8, FUT1, NPY4R2, HTR1D, P2RX1, FOXL2NB, GPRC5B, KRT18, TDRD1, TRIM55, THBD, MT1G, PCDH7, MAB21L1, HS3ST3A1, IFI27, ZNF280A

Column: 13287_2023_3380_MOESM9_ESM.pdf-4-GPR158
Genes (28): GPR4, S100A4, SPON2, PCDH1, PCDHAC2, UNC13A, NETO1, S1PR5, MBP, MYOM3, NR5A2, KDR, BCAN, CHRNA9, TBX20, IRX1, MFAP4, STXBP2, GRIN2D, ADA2, PTPRD, F10, SLC6A15, LIPG, GALNT12, ADAM19, FIBCD1, HSD17B14

Column: 13287_2023_3380_MOESM9_ESM.pdf-5-ACVRL1
Genes (33): CSMD2, INSYN2B, TNFSF4, TWIST2, EDA, CBS, EBI3, CLDN14, HHIP, SYBU, CLDN11, FAT3, PKDCC, ATF5, F2RL1, RBP1, CHST6, NOVA1, TENM3, LPXN, KANK4, CDH10, OXTR, RUMY3, RGS7BP, C4BPB, DPEP1, ANXA8L1, KCNG1, PTPRH, PAQR9, PAPPA2, TMEM52

Column: 13287_2023_3380_MOESM9_ESM.pdf-6-LY6K
Genes (35): GLI1, N4BP3, GPR150, MMP8, FGF12, RASGRP2, FOXL1, CRLF1, CAPNS2, IRAK3, MYH15, NIBAN1, TNFRSF6B, TEK, FABP3, SCD, ADGRF4, PLPP4, ADAM33, NOS3, SORCS2, DLGAP1, TRIML2, TINAGL1, MOV10L1, MOXD1, FLT1, CDH20, GSTM5, ZNF804A, HTR1B, TMEM154, ST6GALNAC3, ADAP1, HEY1

Column: 13287_2023_3380_MOESM9_ESM.pdf-7-KRT7
Genes (32): HTR1F, CYP2S1, BCL2A1, MYLK2, CALB2, UNC5B, PTGIR, PRDM1, TNFAIP6, CPNE7, PRR15, GPR63, USP43, CDHR1, FERMT3, GALNT6, MN1, TRIM14, IL20RB, TMEM51, NPR1, COXFA4L2, CAMK2A, PRLR, NTF4, AKAP19, MAB21L3, GPAM, LRRC15, LCP1, ADRA2A, CDH2

Column: 13287_2023_3380_MOESM9_ESM.pdf-8-MIR503HG
Genes (33): GUCY1A2, PTPRR, AFAP1L1, MMP16, KCNA7, SSC5D, AFAP1L2, CNTN3, KIF5A, KRT8, OAF, SERPINB7, ANGPTL1, MAPK13, ANXA10, DNM1, TBX3, NLRP2, ITM2A, CTSC, TMEM145, CD55, TYMP, AOC3, NR2F2, RASL11B, EML5, TMC6, FADS2, COL3A1, KLHL30, SH3PXD2A, NOX4

Column: 13287_2023_3380_MOESM9_ESM.pdf-9-CAMK4
Genes (35): LAMA2, TBX1, EDNRB, TMEM204, OLR1, FBN2, TRIM7, SCRG1, UCP2, DPP4, GYPE, CGB7, ABCC9, SLC38A5, ERICH2, KIF21B, SCN9A, MAMDC2, RCOR2, MOB3B, ATP2A3, ITGA2, ADAMTS4, BNC1, CCL20, SFRP2, PLPP2, HOXD10, IL15RA, OTULINL, SYNPO2L, GFPT2, LRRC8C, ANXA3, HMSD

Column: 13287_2023_3380_MOESM9_ESM.pdf-10-FMNL1
Genes (35): MISP, ANXA8, UPK3BL1, RSPO4, E2F7, RFLNB, NXPH4, FASN, TSKS, B3GNT8, ALDH1A2, TRIB3, PPP1R13L, ARAP3, CAVIN2, GAS7, STAB1, GAB3, GATA2, ABCC2, COL16A1, ADAMTS12, COL13A1, SCAND3, PCDH9, LRRC17, INSIG1, NUAK1, HTR2A, TNNT1, ELAPOR2, OLFM1, CD70, NPAS2, CLMB

Column: 13287_2023_3380_MOESM9_ESM.pdf-11-POU2F2
Genes (33): RAB39B, RTL9, GIPC3, FLRT2, VLDLR, FRMPD4, MSMO1, ETV4, TSHZ2, SPHK1, ACAT2, DOCK11, TYRP1, BCAT1, G0S2, TRHDE, SLCO5A1, HS3ST3B1, MOCOS, FLNC, CCDC8, FRMPD1, GCH1, STRA6, GATA6, VWF, RAMP2, PCK2, CHN2, COLEC11, HMGCS1, CDH13, CTH

Column: 13287_2023_3380_MOESM9_ESM.pdf-12-ULBP1
Genes (39): ZC3H12A, TCF4, RBM24, SLC7A5, KSR1, SEL1L3, TCF21, DKK1, XRRA1, HOXA11, FGF2, SGK1, SLC1A2, COL1A1, PTHLH, LRP8, DBH, ERBB3, S1PR3, COL5A1, GFOD1, SLC35F2, ARHGAP26, DHCR7, CNKSR1, ERN1, MTUS2, BEAN1, SCG5, KIF26B, HPDL, HMGCR, SLC4A11, ITGA4, RAB33A, MYEOV, SLC22A15, STX11, ABCA9

Column: 13287_2023_3380_MOESM9_ESM.pdf-13-ETS2
Genes (40): CLGN, DDIT4, KCNJ10, MFAP3L, EBF2, HIC1, GREM1, PTGS2, CPAMD8, CARD9, MVD, FCRLB, EMILIN2, RDH10, EPHB1, B3GNT5, TRNP1, MYOCD, ADGRA2, CHAC1, SLC49A3, CACNA2D4, IL1RAP, STXBP6, KCNIP3, MILR1, ABCA1, CCIN, IGF2BP1, ARHGAP20, SLC39A8, TFPI2, PCED1B, PLCL2, F2R, CCZ1, LUZP2, F2RL2, SOX30, SOD3

Column: 13287_2023_3380_MOESM9_ESM.pdf-14-MICAL2
Genes (35): HSPB6, FIBIN, FADS1, CIMAP1B, TMEM97, TCEAL7, ADM2, IDI1, PTPRF, RBM47, FBLN5, RHOU, ROBO4, BAIAP2L2, BHLHE40, DHCR24, SDC1, GLI2, WNT3, PID1, COL7A1, AGRN, SERPINB9, ADGRL4, SLC7A1, CRABP2, GIPC2, NCR3LG1, ARSI, FILIP1L, RNF157, MANBA, CERKL, PAMR1, MME

Column: 13287_2023_3380_MOESM9_ESM.pdf-15-RPL9P7
Genes (36): HOXC8, IRS2, TNIK, MSX1, FJX1, PBX1, MBOAT2, IQGAP2, SLC12A8, AKNA, NID1, MKNK2, NHLRC4, SLC25A23, CNIH3, H3-7, CORO2A, PRICKLE2, VEPH1, MXRA5, SPRY4, FOXP2, ACSS2, SLIT2, BGN, FDPS, SLC37A2, PPARGC1B, SLC38A1, ST3GAL1, MEIS3, SEMA7A, PRPH2, RASA4B, OSCAR, NGF

Column: 13287_2023_3380_MOESM9_ESM.pdf-16-PSAT1
Genes (37): BEX4, SIRPA, DACT3, THBS2, AMZ1, MFAP5, LIN9, RPP25, SCARB1, NRP2, MATN3, SPOCK1, MLXIP, PHGDH, ERFE, RHOJ, STARD4, MFAP2, WARS1, TCHP, LIPA, ARAP2, SLC1A4, S1PR2, SLC7A7, SH2D5, ASNS, ROBO1, CNKSR2, SQLE, SIGIRR, AHNAK2, CEP170, PTER, RUMY2, ZSWIM4, COL5A2

Column: 13287_2023_3380_MOESM9_ESM.pdf-17-COLGALT1
Genes (36): ALDOC, FAP, LRP4, KLHL29, TGFBI, GPR3, MTHFD2, TMEM54, OTUD1, AMPD3, TPBG, OSBPL8, PHACTR1, NUDCD1, DACT1, CUBN, RASSF5, ITPR2, MICAL2, SUPT3H, RNF152, COL4A1, EBP, GDNF, TNS1, INHBA, FZD8, PRDM6, TMTC2, ITGB3, ATP1B1, RAP1GAP, SYTL3, DEF6, SLC19A2, MT2A

Column: 13287_2023_3380_MOESM9_ESM.pdf-18-RP11-100E13_1
Genes (37): CYP51A1, PELI1, CGNL1, GSTT2B, KCTD14, UCHL1, MGST1, EIF4EBP1, BMPR1B, ZNF860, NMNAT2, NCALD, NRXN3, SPARC, COBLL1, PRRT1, PSD4, XPOT, LMO4, MT1E, PTPRJ, A1BG, CNTF, AKT3, EDA2R, SLC1A5, UCK2, RALA, GPSM3, MB21D2, LOXL2, MBNL2, SESN2, SV2A, SARDH, THOC3, SGCD

Column: 13287_2023_3380_MOESM9_ESM.pdf-19-COL1A2
Genes (38): CDC42EP2, NDRG4, TMEM205, NAB1, HOXD9, DNM3, KHDRBS3, FAM241A, TENM4, LIMS1, SLC16A1, SPEN, RMND5A, DAAM1, PDGFA, CCL26, MEDAG, DOK6, CTTNBP2, AMMECR1, SKIL, GK, ARHGEF26, ISLR, MED12L, UPP1, GOT1, PIK3CD, CAMKK1, KCNJ8, GPAT2, SIRPB1, TMPO, UBL3, ADAM12, EEIG2, LOXL3, FSTL3

Column: 13287_2023_3380_MOESM9_ESM.pdf-20-SLC2A6
Genes (41): PROB1, COL4A2, INPP4B, FRMD4A, H2AZ1, SLC22A4, VCAN, ITGA1, FHOD3, FCER1G, HSD3B7, SLC2A3, HOXD8, DNMBP, TAF4B, MYH3, SACK1G, EXOSC8, USP31, IER3, NCOA7, KIAA1549L, CPNE2, PLAUR, AMIGO2, SLC6A9, CENPN, GLIPR2, LIMK1, SLC16A7, PRKG1, NHSL1, PTPN13, IKBKE, CDC42EP4, SREBF1, METRNL, IL17RA, SINHCAF, VAC14, JDP2

Column: 13287_2023_3380_MOESM9_ESM.pdf-21-MSX2
Genes (40): AKAP7, WDR4, KIFC3, EDEM1, LSS, HSPA13, AASS, MID2, SLF1, ACACA, SHANK3, L3MBTL3, GPX7, MEIS2, ACSL3, NOTCH1, SNX24, AP1AR, ME1, FLRT1, PGM2, PMAIP1, ZBTB38, SH3KBP1, RNF187, CHN1, ENC1, IDH1, AFAP1, TRIM2, ADCY7, SLC45A3, PLK3, TCEA1, DBF4, GGT1, EFR3A, ECI1, RAC2, TBC1D31

Column: 13287_2023_3380_MOESM9_ESM.pdf-22-NFIA
Genes (39): ZNF436, MEX3A, CDK14, ATP2B1, DIXDC1, LONRF1, RNF168, AHR, IARS1, RAB32, ATP2A1, RAET1G, KLF11, PSPH, TNC, XKR8, PANX2, CEP250, SLC25A45, NLRC3, PROCR, NMRK1, CCDC71L, ERCC6, IFIT2, SDC4, PDCD4, NT5DC3, ESR1, BOLA2, SHROOM4, BEND3, IL15, MYL9, DDX21, HYAL1, ZNF334, SYNPO2, KLHL5

Column: 13287_2023_3380_MOESM9_ESM.pdf-23-SYNM
Genes (32): DRP2, STON1, NIPSNAP3B, ZNF718, SMO, ZNF493, MPP2, SHC4, ECHDC2, PLEKHG3, ANKRD34A, FCGRT, ZNF571, MFSD6, ARHGEF25, HOXA10, DUSP6, MAPKAPK3, DNASE1L1, SCN2A, PAPLN, PRDM11, CNKSR3, SSH3, ZNF763, FNDC4, SPDYE1, ZNF254, ULK4, SYNGR2, ENDOD1, STING1

Column: 13287_2023_3380_MOESM9_ESM.pdf-24-FAM110A
Genes (28): PRKCH, ACSF2, BRSK1, ADAMTS7, PCDHGA2, CPEB2, GBP1, LURAP1, DSTN, MKX, FST, BST2, PNMA2, CAMK2D, SLC4A7, ZNF846, PSD3, RABGAP1, CDC42EP3, NOXRED1, GOLM1, ROM1, MAP3K14, ATP8B1, EPHX2, TCEAL3, GOLGA8A, ME3

Column: 13287_2023_3380_MOESM9_ESM.pdf-25-RGN
Genes (33): NAP1L3, ADAMTS1, CMYA5, DNAI3, ZNF177, ADARB1, B3GALNT1, PLEKHG1, ATP8A2, CDKL2, PDE3B, SPATA1, TP53TG5, ZNF664, ZNF418, RNF144B, CD27, SYP, ZNF273, SEMA6A, PCDHB7, PKIG, ADGRL1, SLC29A2, STRADB, ZNF385D, ALDH4A1, AK9, CDHR2, SPCS3, TLCD4, PAPSS1, ARHGAP42

Column: 13287_2023_3380_MOESM9_ESM.pdf-26-CTD-2368P22_1
Genes (32): PLK2, CCDC92, EPHB2, NEB, PCDHB5, COLQ, LDLRAP1, CDKN2A, SOCS1, PLEKHH2, MYEF2, PLXDC1, CFH, FHL2, NR4A2, ZFP2, REEP2, FBXO41, BAMBI, ARHGEF4, GPC3, PLEKHH1, ANKRD35, CSPG4, GNAO1, SUGCT, VAMP5, C5, ALDH3A2, NACAD, DOCK5, TRAM1L1

Column: 13287_2023_3380_MOESM9_ESM.pdf-27-SLC25A29
Genes (31): BPGM, CRELD1, ITGB8, PRRT3, CTSB, EDIL3, CFAP70, IL11RA, PLCD4, IQCN, PPFIA3, CDIP1, LXN, IKZF2, TSPAN1, ACCS, TJP2, ARHGEF3, ZNF432, SPTBN2, TOM1L2, SPINT2, APBA2, MARCKSL1, MTSS2, TGFB3, SLC9A9, TUBB2B, ZNF665, BCL2, DPYSL4

Column: 13287_2023_3380_MOESM9_ESM.pdf-28-C3AR1
Genes (34): CARD10, ABAT, GTF2A1L, GGN, ASPHD1, PLCD1, ACADS, C6orf163, CORO6, PPP1R12B, TMEM158, ADSS1, INKA2, ZNF883, DIPK1A, DMTN, CLCN4, TNFRSF1B, CDS1, GOLGA8N, SIM2, TBC1D10C, ADD3, GCNT1, PSEN2, ISG20, PLXNA4, MEGF9, LZTS1, SCX, NBL1, TRO, LRRC2, FBXO16

Column: 13287_2023_3380_MOESM9_ESM.pdf-29-FSIP2
Genes (28): SATB1, SPOCD1, IRX3, CEMIP, MACROD2, PCDHB9, MX2, RILPL2, COL4A5, ATF7IP2, BAIAP2L1, RAB23, SYNGR1, NXNL2, DISC1, CRISPLD2, RAB20, MMD, GNRH1, NIPAL1, HAPLN3, PCDH10, VWA5A, DMPK, VSIR, HAPLN1, TECTA, DECR2

Column: 13287_2023_3380_MOESM9_ESM.pdf-30-RP11-715J22_6
Genes (28): ADAMTS3, CHST15, FSCN2, PROSER2, RBPJ, TSPOAP1, SLC25A27, FAM117A, ITPKB, CRIP2, MAST4, FGF1, MINDY1, FLRT3, TAGLN, CCDC110, GUCY1B1, PDZD7, ABCA3, NTNG2, MDH1B, EPSTI1, PMEL, ACOT4, ZNF382, CSAD, CSRNP3, IL6R

Column: 13287_2023_3380_MOESM9_ESM.pdf-31-NETO2
Genes (34): KIAA1549, CRACR2B, DNAH12, EGR3, DGKG, FSIP1, GYG2, IFI44L, N4BP2L1, SH3RF3, RANBP17, SCD5, USP18, PDLIM5, HOXA1, AK4, NPIPB15, HERC6, ADAMTSL4, TIAM2, ANKRD23, PARD6G, DYNC1I1, SMAD3, ECHDC3, ZNF454, CFAP96, PCSK1, AURKC, CALD1, IL1R1, SOCS3, ZNF429, TCEA3

Column: 13287_2023_3380_MOESM9_ESM.pdf-32-HIST1H2AC
Genes (31): STC2, H1-2, AQP1, MCF2, PRSS23, LDB2, ARHGEF28, DIRAS3, RASGRP3, PLEKHA4, ALS2CL, HPCAL1, BFSP1, APLP1, SVIL, ANKRD33B, CRYAB, GMDS, OCIAD2, ZNF667, STK17B, RNF212, GARIN1B, PCDHGA1, GPR162, CAPS, OMD, CLDN23, KCND1, NR6A1, TRABD2B

Column: 13287_2023_3380_MOESM9_ESM.pdf-33-CCNJL
Genes (29): STARD8, ENAH, ZNF671, ELL3, YPEL4, ANGPT1, METTL27, IFI44, FHL1, FBXL2, COLGALT2, ASGR1, MDK, MARK1, BGLAP, SLC45A1, CLU, RGS5, FBLN7, C1QTNF3, PTCH2, ID4, MROH7, SLC16A4, SCARA3, KCTD12, AKAP3, PCDHGA5, TENT5C

Column: 13287_2023_3380_MOESM9_ESM.pdf-34-RP11-138I17_1
Genes (30): LYPD1, JUP, FILIP1, NIM1K, COL25A1, EPCAM, ZNF540, C1GALT1, CTXN1, LRIG3, GHR, STAC2, ROS1, HHEX, ALX1, FAM3C, PARP15, OBSCN, EPN3, GPLD1, TSGA10, CHAD, PRRT2, ZNF483, CELSR2, C1orf54, IL7, LYN, SCAMP5, NPIPB13

Column: 13287_2023_3380_MOESM9_ESM.pdf-35-TCAF2
Genes (28): GPR35, RGS3, LRMDA, SH3RF2, CHRNE, IL17D, SNX10, CAPG, H2BC5, POPDC2, LIF, PLPPR4, AOPEP, FAXDC2, MCAM, MAP3K9, ZFYVE28, KCNMB4, PROS1, TPD52L1, GCA, ZNF117, TBC1D8, RAB6B, PRDM16, MAOA, CFAP206, SULT1B1

Column: 13287_2023_3380_MOESM9_ESM.pdf-36-CCDC169
Genes (33): ANXA9, CREB5, CFAP53, AGBL2, TNFSF13B, SMCO3, RAB17, TMEM151A, NALF1, PCDHB12, H2BC18, SPTBN4, MPV17L, PLPP3, NTN4, FAM169A, CACNA2D3, SLC9A5, LPAR4, UNC5C, GLIS1, TDRD6, EPHX1, OLFML2B, FGF7, RAPGEF4, SMIM10L2A, ST3GAL5, FMO4, TLL1, MORN3, ZNF704, FAM89A

Column: 13287_2023_3380_MOESM9_ESM.pdf-37-CYP1B1
Genes (35): ZNF491, SPATA31F1, ZMYND12, ARL9, NTN5, CAMK1D, CORIN, CDON, A2M, LRFN1, LYPD5, PRR7, ACTG2, CAND2, MYCBPAP, MYOM1, COL14A1, GPD1, PCDHB8, DIRAS1, FAM241B, ZNF528, DTNA, GPC4, PPP1R36, JCHAIN, SEMA3E, CCBE1, TMT1A, CYGB, ST6GAL1, PRG4, SLC2A5, GAP43, CITED4

Column: 13287_2023_3380_MOESM9_ESM.pdf-38-CYP2G1P
Genes (31): CATSPER2, OLFML2A, PTGER4, NHS, HBEGF, TSPAN10, SPACDR, NYNRIN, ARHGEF37, MSR1, ANKRD6, SLC26A8, IRAG1, MISP3, SPESP1, CCDC148, ANKRD53, PKD1L1, ALDH5A1, ZFHX2, TMEM38A, GBP2, ACBD7, CFAP91, GPR39, ERV3-1, PTPRN2, PIK3R3, ADAM21, OSR2, HLA-DPB1

Column: 13287_2023_3380_MOESM9_ESM.pdf-39-CTD-2035E11_5
Genes (28): ITGA3, RAVER2, LIN7A, SMAD6, TUB, LDB3, CERS4, RASEF, CLXN, LRATD2, ENTPD1, MAP7, MYO15B, MID1, TP53I11, CLDN4, PHEX, PHKA1, H2BC21, RHCE, CCDC62, TMC7, EGF, SRGAP3, SLC30A3, TLR1, EEPD1, PTPN20

Column: 13287_2023_3380_MOESM9_ESM.pdf-40-HIST1H4H
Genes (27): DKK2, GRIK2, PLCE1, DUSP4, PCDHB11, PREX1, CYP46A1, RAB7B, PRCD, ASPDH, CYP2B6, MYOZ1, CCDC102B, EFNA5, TMEM37, NOTCH3, CACNA1D, PDZD4, SEMA3B, SORBS2, GRIN3A, TMEM86A, ANKS1B, LRRC4, ZSCAN18, WBP2NL, DEUP1

Column: 13287_2023_3380_MOESM9_ESM.pdf-41-SEC1P
Genes (30): CA12, ZNF208, PCDHB13, DOCK3, KAZALD1, CHRM2, KRT17, GPM6B, GLIPR1L1, ARSJ, SRGN, EDN1, LPAR6, C1orf226, HOGA1, ZDHHC15, GPX3, SLC6A16, TTC23L, GAS2, DIO2, CDCP1, GALNT16, RGS9, PYGM, HSPA6, FAM221A, COL8A1, SLC12A5, ATP1A3

Column: 13287_2023_3380_MOESM9_ESM.pdf-42-RP11-161M6_6
Genes (26): FLVCR2, FAM124A, HLA-DPA1, HTR7, P3H2, TMEM236, SHANK2, ZNF154, RIMS2, PLAU, NPAS1, C1orf115, GLIPR1, TMIE, STYK1, VAMP8, LRRN3, TMEM255B, IGFBP4, KIAA1671, PTPRQ, PCDHB14, GAS6, TRAF1, FRZB, SLC6A6

Column: 13287_2023_3380_MOESM9_ESM.pdf-43-RP3-510O8_4
Genes (35): GALNT1, ZNF559-ZNF177, MAFB, GNAZ, GALNT9, RBM20, ATP8B3, YPEL1, CDH5, GPRC5C, EFHD1, SLC2A12, JAG1, COL21A1, SCIMP, NPAS4, OASL, CP, C8orf34, ELN, MARVELD3, FCGR2A, S100A1, PLCXD2, PRRG4, RASGEF1B, PIANP, PLEKHG4, PLEKHA7, OAS2, MALRD1, ODAD2, ELOVL3, P2RX6, CDH15

Column: 13287_2023_3380_MOESM9_ESM.pdf-44-AC009495_3
Genes (34): CFAP90, TMEM26, NMNAT3, CD37, CACNA1A, FOXC1, EFHB, MGAT4A, FAM20A, FAM133A, PTGES3L, FGD4, LYPD6, ARL4C, HGF, SLC17A7, EXTL1, CCDC170, TSPAN32, CCR7, ETV7, ENPP5, ARHGAP6, IGSF9B, TMEM253, PPARGC1A, ATP1A2, TOX, SCIN, CIMAP1C, RBM44, DNALI1, SLC24A3, MPP7

Column: 13287_2023_3380_MOESM9_ESM.pdf-45-ACSBG2
Genes (29): ZNF439, ARVCF, VAV3, DOCK4, ZNF610, BRSK2, KALRN, SLC12A7, HECW1, DLX1, ECM2, PURG, AQP3, ABCG4, PRR36, REM2, ZSWIM5, PSCA, HCAR1, CD14, ATP8B4, COL9A3, AKAP6, SSTR2, MATCAP2, ARMH1, GAD1, ZNF608, NYAP1

Column: 13287_2023_3380_MOESM9_ESM.pdf-46-CTD-3099C6_5
Genes (33): TMEM221, ZIC1, GCNT3, BMP4, GALNT5, CYP2A7, HNF4G, CXCL16, OAS1, HAS3, LMOD1, PCDHB6, RGL3, ADORA1, C5AR2, SPRY1, TMEM229B, IFITM10, NPNT, TAS1R1, P2RY2, ADAMTS14, SELENBP1, DOC2A, SUSD2, MUSK, TPRG1, RCAN2, ACVR1C, CAMK2N1, ARSL, KIAA0040, MYO5B

Column: 13287_2023_3380_MOESM9_ESM.pdf-47-ZNF702P
Genes (35): PPL, ASPNAT, FRMD7, OGDHL, FUCA1, KLHL3, TMEM35A, LSAMP, CXCL12, COL28A1, LAMC2, MTSS1, SLC6A16, ODAD1, GALNT3, LAPTM5, SPTLC3, RIPK3, GALNT18, ST8SIA5, IGSF9B, SORT1, CCRL2, PPP4R4, TF, VSNL1, PCLO, JAM2, TNFRSF19, LYVE1, WNK3, PARD6B, SCNN1A, KCTD19, GJA1

Column: 13287_2023_3380_MOESM9_ESM.pdf-48-RP4-758J24_6
Genes (30): ZNF793, SUSD5, MCOLN3, P2RX7, RASD1, BEX5, OSBP2, CDO1, SYTL2, TSPAN11, CRB1, TMEM71, VMO1, NRG2, KIAA1217, DUSP8, ICA1, KRTAP1-5, IL1RAPL1, TP63, NLRP10, FAM13C, PACSIN3, SYT14, SDR42E1, CLCA2, DNAJC6, PCDHB16, VWCE, NUP210

Column: 13287_2023_3380_MOESM9_ESM.pdf-49-RP11-177H2_1
Genes (34): PEG3, RASL10B, CKM, PPM1H, PITPNM3, EVA1C, B3GALT5, CYP27A1, CIMAP3, COL4A3, PDE5A, AFF2, EPHX4, RDH5, CDK18, CDKL4, ABLIM1, RTN4RL2, PNCK, GALNT15, HTRA3, TSHR, GIMAP2, ZNF135, PTCHD4, EPGN, IGSF5, ADCY4, SLC47A2, TEC, HSD17B6, AMH, OLFML1, ADCY2

Column: 13287_2023_3380_MOESM9_ESM.pdf-50-MESP1
Genes (34): MCHR1, PAK3, CCL28, BMP8B, SLC16A9, MYOZ2, NEK10, KIT, ZNF423, RFLNA, EVI2A, H2AC13, CYYR1, CCDC158, EPHA5, ASB2, ALX4, KCNA1, CPA5, C19orf81, KCTD4, KLKB1, NCOR2, RSPO3, GRM6, SIX2, TNS4, SECTM1, GOLGA6L4, SMKR1, TSPAN8, INSRR, ITIH5, NCAM1

Column: 13287_2023_3380_MOESM9_ESM.pdf-51-IQCA1
Genes (28): ANKEF1, IRF6, MYO5C, SYT3, KIF6, STEAP1B, H3C4, CPA1, RAPGEF5, NXPH3, GARNL3, DCC, ACP7, SNED1, SCUBE3, DAPK2, ERRFI1, COLEC12, GJB5, H2AC7, NEDD4L, AMDHD1, SMIM1, CACNA1G, ZNF835, PDGFRL, FZD5, SERPINI1

Column: 13287_2023_3380_MOESM9_ESM.pdf-52-CHRDL1
Genes (26): TAFA5, MMP13, FHIP1A, RIPK4, HEY2, REM1, EPB41L4B, DOK7, SLC6A13, DSC2, WDR93, LTF, DUSP15, EFNB2, CELSR1, PGR, INSC, TRIM9, CATSPERT, MYBPH, TACR1, RUBCNL, CNTNAP3, FAM47E, TRH, ADAP2

Column: 13287_2023_3380_MOESM9_ESM.pdf-53-CFI
Genes (34): OTOGL, GSDMC, PITX1, TTC9, NKX6-1, C1QL4, SEMA3F, SOX6, ENTPD3, EPB41L4A, SLC16A6, KCNJ6, CYP2C8, HLA-DMA, RDH12, GPR27, ANK3, ZPLD1, MARVELD2, LRRTM3, BTC, RHOV, ZNF415, NXPE2, SERTM2, ITGA10, ASIP, PRELP, C1QL3, MEOX2, NLRP3, RASGRP4, C7, THSD7A

Column: 13287_2023_3380_MOESM9_ESM.pdf-54-RP11-325F22_2
Genes (30): CCDC68, SOHLH2, MAN1C1, B3GALT1, ZMAT1, DBNDD1, APCDD1, NTRK1, FMO3, PLCB4, CIITA, TMEM255A, RETREG1, TM4SF18, BARX1, UBE2U, RASL11A, EXPH5, KRT23, TUBA4A, SCN11A, MAOB, ANO2, RIMS1, CNTN1, CNGA1, SULT4A1, TSPAN7, SOX11, MAPK15

Column: 13287_2023_3380_MOESM9_ESM.pdf-55-MCTP2
Genes (32): PADI1, GPRC5D, ZBED2, SDK1, CD4, GRID2, CYP39A1, IGSF1, CYP26B1, FRMD4B, FAM216B, MKRN3, CEBPA, KLHL13, MPPED2, KCNA4, HHIPL2, LRRTM2, ANKRD29, ABCA13, EEF1A2, WNT16, PRKCB, TM4SF1, ZIC4, ANKFN1, ANKRD30B, A4GNT, MEGF10, EPYC, RAMP1, NPTX2

Column: 13287_2023_3380_MOESM9_ESM.pdf-56-NRXN2
Genes (29): LRRC4C, PTN, HPN, GABRB2, CCN5, NKX3-2, SLC2A8, ACAN, GNA14, PRUNE2, PPP2R2B, CHDH, PADI2, CPZ, CNTNAP2, FOXQ1, ZNF560, ITGB2, MAF, HID1, LONRF2, CCDC54, ANK1, CNTNAP3B, LEPR, PPP1R14C, RGS18, PRSS51, PHOSPHO1

Column: 13287_2023_3380_MOESM9_ESM.pdf-57-RP11-100G15_7
Genes (27): CCNO, TCEAL2, TMT1B, NOS1AP, CFAP221, RAI2, DAPK1, NGFR, ZNF727, BTLA, EYA4, PPFIA4, LY75, SPINT1, ZBTB7C, NPR3, SLC28A2, MYH14, CATSPER1, CRTAM, LRRC25, KCNMB2, RIMS4, TREM2, ABCC12, CPB1, EYA1

Column: 13287_2023_3380_MOESM9_ESM.pdf-58-LINC01579
Genes (32): TMEM150C, RUNX3, ATP6V0A4, NFE2, DLX3, L1CAM, CYP27C1, SYT12, LRATD1, PRR33, SERPINA1, PALD1, PLCH2, KCNB1, B4GALNT3, CPN2, PALMD, CDH3, PLA1A, RSPO2, SHROOM2, CLEC3B, SLC8A3, SERPINA9, RAB37, IPCEF1, RTN4RL1, EYA2, RANBP3L, SERPINA10, CFAP99, FOXE1

Column: 13287_2023_3380_MOESM9_ESM.pdf-59-LINC00173
Genes (24): TFAP2A, TRIM63, TBC1D3F, CCDC190, FGFR2, CHL1, FAM181B, GDF5, FGF10, IRAG2, EFHC2, ISM1, GPR183, SCN1A, ITGA7, PREX2, MRAP2, LSP1, ATP6V0D2, NAT2, KYNU, TMEM176B, XK, FAM178B

Column: 13287_2023_3380_MOESM9_ESM.pdf-60-PTPN3
Genes (35): INHBB, RASL12, BEND5, NKAIN2, VANGL2, BRINP1, KRTAP2-2, ITGA8, NPY2R, TSPAN18, CRISPLD1, TM4SF4, ALPL, GCNT2, FLG, SAMD5, CSF2RA, CD80, PENK, PDK4, OR7D2, SHISAL1, ANGPT4, TMEM108, DSG3, LRRTM4, CYTIP, CCN6, SYT13, NTRK2, OVCH2, OLFM4, ALDH3A1, COL26A1, ZSCAN1

Column: 13287_2023_3380_MOESM9_ESM.pdf-61-SPAG17
Genes (34): CTLA4, DLX5, FRRS1L, NDP, ENTREP1, DCDC1, CX3CL1, RPTN, TLR2, BLNK, ANGPTL5, KIF5C, RBP4, ERMN, MSLN, ACSM5, ADAMTS19, PPFIA2, ST8SIA1, CYP4X1, CPXM1, FSHR, SELENOP, LAMA3, HCK, LEP, INA, CRLF2, GRIK4, NLGN4X, SYT6, GPR88, HLA-DOA, GPR78

Column: 13287_2023_3380_MOESM9_ESM.pdf-62-WFDC1
Genes (32): TXK, STEAP4, SLPI, LANCL3, PLEKHS1, SNAP25, CST6, HLA-DMB, SCUBE1, C11orf87, ANO5, SLITRK1, LRRN1, APOB, LYPD6B, THEMIS, TM4SF20, MLC1, VCAM1, LAMP5, CSF2RB, CHI3L1, ATRNL1, CADM1, GPR37, SLC14A1, ASB5, CHRM3, STON2, HLA-DRB5, IRX6, RORB

Column: 13287_2023_3380_MOESM9_ESM.pdf-63-KCNMB1
Genes (16): SHOX, SMOC2, CD74, DLX6, IGFBP2, CCKAR, HLA-DRB1, CTNND2, IBSP, IGF2, HLA-DRA, S100B, LBP, LGR5, HS3ST1, SMOC1

Column: 13287_2023_3380_MOESM2_ESM.pdf-0-Manufacturer
Caption: additional experimental details. Lists of antibodies and primer sequences are presented in Additional files **2**  Additional file 2: Table S1. List of antibodies used in this study
Genes (8): C3, IL7R, CD14, THY1, PTPRC, CD34, CD44, CD19

Column: 13287_2023_3380_MOESM11_ESM.pdf-0-Gene_name
Caption: expressed genes (> twofold) (Additional file 8: Fig. S4C, Additional files 9, 10 and **11**)  Additional file 11: Table S6. List of Differentially expressed genes between AT-hMSCs and UC-hMSCs. Log2 FoldChange > 1 or < − 1, p-value < 0.05
Genes (32): AR, FNDC1, NPR1, PCDHB4, GSTM1, COMP, CMKLR1, PTGDR, SHISA9, ARK2C, TSHZ2, UBE2QL1, SLCO4C1, SFRP2, GDF10, C5AR2, KCNA1, DPT, TBX5, XPNPEP2, SLC2A14, KANK4, CDC50B, CCL11, FAM20A, LCE2A, OMD, ZFP42, TRIML2, TMEM119, PSG4, COL15A1
